Source: Rummagene, which extracts columns of genes from supplementary tables. Genes are given as human symbols even where the study used another organism, and not in the table's order.

Genes (113): ACTB, ACTC1, ACTN1, ACTN4, AK2, ALDOA, ANP32B, CALD1, CALM1, CALML3, CALR, CAND1, CAPG, CAST, CNBP, CNPY2, COPG1, CRK, CSRP1, DAP, DBN1, DLST, DNAJC8, DTD1, EEA1, EEF1A1, EEF1D, EHD1, EIF3A, EIF4B, ENAH, ERH, ERP29, FBN1, FKBP3, FLNA, FSTL3, G3BP1, GALNT2, GAPDH, GDI2, GSR, HDLBP, HMGB1, HMGB2, HMGN2, HSPA4, HSPA5, HSPA8, HSPE1, IDH1, IGFBP3, JPT1, LASP1, LGALS1, LIMA1, LMNA, LMNB1, LMNB2, MANF, MAP1B, MAP4, MDH1, MT1A, MT1F, MYH9, NAP1L1, NPM1, NUCKS1, PARK7, PDCD5, PDIA4, PDLIM5, PEBP1, PEPD, PFN1, PGK1, PLEC, PSMA1, PSMA2, PSMA5, PTPRG, RCN3, RPL19, RPL3, RPS27, RPS28, RRBP1, S100A1, S100A4, SERBP1, SERF2, SNRPD1, SPTAN1, STMN1, TAGLN, TBCA, TMA7, TMSB10, TMX1, TPM2, TPM3, TPM4, TXNDC5, TXNRD1, UBE2V2, VCL, VIM, WARS1, YBX1, YBX3, YWHAE, ZYX
Column: 13287_2025_4165_MOESM1_ESM.pdf-0-RCN1

Genes (80): ACTN4, AEBP1, AHNAK, ALDOA, APP, C1R, CCDC80, CCN1, CCN2, CDH11, CLU, COL1A1, COL1A2, COL3A1, COL6A2, COPB2, CST3, CTSK, CTSL, CXCL12, DKK1, ECM1, EEF1D, EFEMP1, EFEMP2, EFHD2, FAU, FBLN1, FBN1, FSTL1, GLRX, GOLM1, GRN, HMGB1, HSPA5, IGFBP3, IGFBP4, IGFBP6, IGFBP7, ITGBL1, JUP, KRT6B, LAMA2, LASP1, LDHA, LTBP2, LTBP3, MBL2, MXRA5, NUCB1, OLFML3, PAM, PCOLCE, PCSK1, PDGFD, PI16, POSTN, PRG4, PRSS23, PXDN, RPL6, RPS3, SCUBE3, SDC4, SHISA5, SPARC, SUB1, SUMO2, TFPI, TGFBI, THBS1, THBS2, TKT, TMEM11, TNC, TUBA1B, VCP, YBX1, YBX3, YWHAB
Column: 13287_2025_4165_MOESM1_ESM.pdf-1-MXRA8

Genes (973): A2M, ABI3BP, ABRACL, ACAN, ACE, ACTB, ACTC1, ACTN1, ACTN4, ACTR3, ADA, ADAM10, ADAM12, ADAM9, ADAMTS1, ADAMTSL1, ADGRE5, ADH5, ADM, ADRM1, AEBP1, AFP, AGA, AGRN, AHCY, AHNAK, AHNAK2, AHSG, AIMP1, AK2, AKAP12, AKR1A1, AKR1B1, AKR1C2, AKR1C3, ALCAM, ALDH7A1, ALDOA, ANG, ANP32B, ANPEP, ANXA1, ANXA11, ANXA2, ANXA4, ANXA6, APEX1, APLP2, APOC3, APOE, APOH, APP, ARCN1, ARHGDIA, ARPC1B, ARPC3, ARPC5, ATIC, ATOX1, ATP1A1, ATP2B1, ATP2B4, ATP5F1A, ATP5F1B, ATP6V1G1, ATRN, AXL, AZGP1, B4GALT1, BAG2, BAG3, BANF1, BASP1, BGN, BMP1, BSG, BST1, BTD, C1QTNF5, C1R, C1RL, C1S, C3, CACYBP, CALD1, CALM1, CALML3, CALML5, CALR, CALU, CAND1, CANT1, CAP1, CAPG, CAPNS1, CAPZA1, CAPZA2, CAST, CAV1, CAVIN1, CAVIN3, CBR1, CBX3, CCDC80, CCL2, CCN1, CCN2, CCN3, CCN5, CCT5, CD109, CD151, CD248, CD44, CD46, CD55, CD59, CD63, CD81, CD9, CD99, CDC37, CDC42, CDH11, CDH13, CDH2, CDSN, CDV3, CFB, CFD, CFH, CFI, CFL1, CFL2, CGREF1, CHI3L1, CHID1, CHMP1A, CHMP1B, CHMP2A, CHMP2B, CHMP4A, CHMP4B, CHMP5, CHRDL1, CLEC11A, CLEC3B, CLIC1, CLIC4, CLMP, CLSTN1, CLTA, CLTB, CLTC, CLU, CMPK1, CNBP, CNP, CNPY2, COL12A1, COL14A1, COL1A1, COL1A2, COL2A1, COL3A1, COL4A1, COL4A2, COL5A1, COL5A2, COL6A1, COL6A2, COL6A3, COLEC12, COMP, COPB2, COPG1, CORO1B, CORO1C, COTL1, CPPED1, CPQ, CRABP2, CRIP1, CRK, CRLF1, CRYAB, CSF1, CSPG4, CSRP1, CSRP2, CST3, CSTA, CSTB, CTBS, CTHRC1, CTNNA1, CTNNB1, CTNND1, CTSA, CTSB, CTSC, CTSK, CTSL, CTSS, CTSZ, CTTN, CUTA, CXCL12, CXCL5, CYBRD1, CZIB, DAB2, DAG1, DAP, DBI, DBN1, DBNL, DCBLD2, DCD, DCN, DCTN2, DDAH1, DDAH2, DDT, DDX39B, DDX3X, DEFA1, DENR, DHX9, DKK1, DKK3, DLD, DLST, DNAJA1, DNAJA2, DNAJB4, DNAJC8, DNASE2, DPP3, DPP4, DPT, DPY30, DPYSL2, DPYSL3, DSTN, DTD1, DUT, DYNC1I2, DYNLL1, ECM1, EDIL3, EEA1, EEF1A1, EEF1B2, EEF1D, EEF1G, EEF2, EFEMP1, EFEMP2, EFHD2, EFNB1, EGFR, EHD1, EHD2, EHD4, EIF3A, EIF3G, EIF3I, EIF4A1, EIF4B, EIF4G1, EIF5A, EMILIN1, EMILIN2, ENAH, ENO1, ENPP2, ENSA, EPB41L1, EPB41L2, EPB41L3, EPDR1, EPRS1, ERH, ERP29, ERP44, EVA1B, EZR, F2, FABP5, FAM168B, FAM20C, FAM3C, FAU, FBL, FBLN1, FBN1, FGF7, FGFR1, FH, FHL1, FHL2, FKBP10, FKBP1A, FKBP3, FKBP9, FLG, FLNA, FLNB, FLNC, FLOT1, FMOD, FN1, FSCN1, FST, FSTL1, FSTL3, FTH1, FTL, G3BP1, GAA, GALNS, GALNT2, GAPDH, GASK1B, GC, GCSH, GDI1, GDI2, GGCT, GGH, GIPC1, GLG1, GLIPR2, GLO1, GLOD4, GLRX, GLUL, GMFB, GNA11, GNAI2, GNB1, GNB2, GNG11, GNG12, GNG5, GNPDA1, GNPTG, GNS, GOLIM4, GOLM1, GOT1, GPC1, GPI, GPNMB, GPX3, GREM1, GRN, GSR, GSS, GSTO1, GYG1, H1-0, H1-2, H1-3, H1-4, H1-5, H2AC18, H2AC21, H2AC4, H2AC6, H2AX, H2AZ2, H2BC12, H2BC18, H2BC3, H2BC4, H2BC5, H3-3A, H3-7, H3C1, H3C15, H4C1, HAPLN1, HAPLN3, HDGF, HDLBP, HEG1, HEXA, HEXB, HGFAC, HLA-A, HLA-B, HLA-C, HMCN1, HMGA1, HMGB1, HMGB2, HMGN2, HMGN4, HNRNPA1, HNRNPA2B1, HNRNPA3, HNRNPAB, HNRNPC, HNRNPD, HNRNPDL, HNRNPH1, HNRNPK, HNRNPM, HNRNPU, HNRNPUL2, HP1BP3, HRNR, HSP90AA1, HSP90AB1, HSP90B1, HSPA1A, HSPA4, HSPA5, HSPA8, HSPA9, HSPB1, HSPB6, HSPD1, HSPE1, HSPG2, HSPH1, HTRA1, IDH1, IGF2R, IGFBP3, IGFBP4, IGFBP5, IGFBP6, IGFBP7, IL1RAP, IL6ST, ILF3, INHBA, INS, IQGAP1, IRAK4, ISLR, IST1, ITGA4, ITGA5, ITGAV, ITGB1, ITGB5, ITGBL1, ITIH1, ITIH2, ITIH3, ITM2B, JPT1, JUP, KAZALD1, KHDRBS1, KHSRP, KIF5B, KITLG, KLKB1, KNG1, KPNA2, KPNB1, KRAS, KRT14, KRT16, KRT17, KRT5, KRT6A, KRT6B, KTN1, LAMA1, LAMA2, LAMA4, LAMB1, LAMB2, LAMC1, LAMP1, LAMP2, LASP1, LCN1, LDHA, LDHB, LDLR, LGALS1, LGALS3, LGALS3BP, LGMN, LIMA1, LMNA, LMNB1, LMNB2, LOX, LOXL2, LRP1, LRRFIP1, LRRN4CL, LSAMP, LTBP1, LTBP2, LTBP3, LUM, LXN, MANBA, MANF, MAP1B, MAP1LC3B2, MAP4, MAPK1IP1L, MAPRE1, MARCKS, MARCKSL1, MASP1, MAT2A, MAT2B, MDH1, MDH2, MDK, MELTF, METRNL, MFAP2, MFAP4, MFAP5, MFGE8, MIF, MITD1, MME, MMP12, MMP14, MMP2, MOXD1, MPZL1, MRC2, MSN, MT1A, MT1B, MT1E, MT1F, MT1X, MT2A, MTHFD1, MTPN, MVP, MXRA5, MXRA7, MXRA8, MYDGF, MYH9, MYL12B, MYL6, MYO1B, MYO1C, MYO1D, MYOF, NAGLU, NAMPT, NAP1L1, NARS1, NDRG1, NEGR1, NENF, NFASC, NIBAN2, NID1, NID2, NME1, NME2, NOTCH2, NPC2, NPM1, NPTN, NRP1, NSFL1C, NT5E, NUCB1, NUCB2, NUCKS1, NUCLEOLIN, NUDC, NUDT5, NUTF2, OAF, OLFML2B, OLFML3, OMD, P3H1, P4HB, PABPC1, PAICS, PALM2AKAP2, PAM, PAMR1, PARK7, PCMT1, PCNP, PCOLCE, PCOLCE2, PCSK1, PDAP1, PDCD1LG2, PDCD5, PDCD6IP, PDGFD, PDGFRB, PDIA3, PDIA4, PDIA6, PDLIM1, PDLIM5, PDLIM7, PEA15, PEBP1, PEPD, PFDN1, PFKP, PFN1, PFN2, PGAM1, PGK1, PGLS, PHGDH, PHPT1, PI16, PICALM, PIN4, PKM, PLAC9, PLAU, PLAUR, PLBD2, PLEC, PLIN3, PLOD1, PLP2, PLPP3, PLS3, PODN, POSTN, PPIB, PPIC, PPIF, PPP1R12A, PPP1R14B, PPT1, PRCP, PRDX4, PRELP, PRG4, PRKAR1A, PRKCSH, PRNP, PROCR, PROS1, PRSS23, PSAP, PSG4, PSG5, PSIP1, PSMA1, PSMA2, PSMA3, PSMA4, PSMA5, PSMA6, PSMA7, PSMB1, PSMB2, PSMB3, PSMB4, PSMB5, PSMB6, PSMB7, PSMB8, PSMC3, PSMD9, PTGES3, PTGFRN, PTK7, PTMA, PTMS, PTN, PTPRG, PTPRK, PTX3, PVR, PXDN, PYGB, PZP, QDPR, QSOX1, RAB1A, RAB5C, RAB7A, RAC1, RAD23A, RAD23B, RALA, RALB, RALYL, RAN, RANBP1, RAP1B, RARS1, RBBP7, RBMXL1, RCN1, RCN3, RDX, RECK, REXO2, RFTN1, RGMB, RHOA, RHOC, RNASE4, RNASET2, RNH1, RPL10, RPL10A, RPL11, RPL12, RPL13, RPL13A, RPL14, RPL15, RPL17, RPL18, RPL18A, RPL19, RPL21, RPL22, RPL23, RPL23A, RPL24, RPL26, RPL27, RPL27A, RPL28, RPL29, RPL3, RPL32, RPL34, RPL35, RPL35A, RPL36, RPL36A, RPL36AL, RPL37A, RPL38, RPL4, RPL5, RPL6, RPL7, RPL7A, RPL8, RPLP0, RPLP2, RPS10, RPS11, RPS12, RPS13, RPS14, RPS16, RPS17, RPS19, RPS2, RPS20, RPS21, RPS23, RPS24, RPS25, RPS26, RPS27, RPS28, RPS29, RPS3, RPS3A, RPS4X, RPS6, RPS8, RRBP1, RTN4, RUVBL2, S100A10, S100A11, S100A13, S100A16, S100A4, S100A6, S100A7, S100A9, SARS1, SCAMP3, SCARA5, SCUBE3, SDC2, SDC4, SDCBP, SDF4, SEC22B, SECTM1, SELENOM, SEMA5A, SEMA7A, SEPTIN7, SEPTIN9, SERBP1, SERF2, SERPINA7, SERPINB1, SERPINB6, SERPINE1, SERPINE2, SERPINF1, SERPING1, SERPINH1, SERPINI1, SET, SF1, SFN, SFPQ, SFRP4, SGSH, SH3BGRL, SH3BGRL3, SH3GL1, SHISA5, SIAE, SIRPA, SLC1A5, SLC25A5, SLC39A10, SLC3A2, SLC7A5, SLIT3, SND1, SNRPD3, SOD2, SOD3, SPARC, SPAST, SPOCK1, SPTAN1, SPTBN1, SQSTM1, SRGN, SRP9, SRPX, SRPX2, SRSF1, SRSF2, SRSF3, SSBP1, SSC5D, ST13, STAMBP, STAT1, STC1, STC2, STIP1, STMN1, STOM, STX12, STX4, STX7, SUB1, SULF1, SUMF1, SUMF2, SUMO2, SUPT16H, SVEP1, SYNCRIP, TAGLN, TAGLN2, TALDO1, TARS1, TAX1BP3, TBCA, TBXT, TFG, TFPI, TFPI2, TFRC, TGFB1, TGFBI, TGFBR3, THBS1, THBS2, THBS3, THY1, TIMP1, TIMP2, TKT, TLL1, TLN1, TMA7, TMEM119, TMOD3, TMPO, TMSB10, TMSB4X, TNC, TNFAIP6, TNFRSF12A, TNS1, TNXB, TP53I3, TPD52L2, TPI1, TPM2, TPM3, TPM4, TPP1, TPT1, TRA2B, TRIM28, TTN, TTR, TTYH3, TUBA1B, TUBB, TUBB2A, TUBB3, TUBB4B, TUBB6, TWF1, TWF2, TWSG1, TXNDC12, TXNDC17, TXNDC5, TXNRD1, UBA1, UBE2L3, UBE2N, UBE2V1, UBE2V2, UEVLD, UFM1, UGDH, VAPA, VASN, VASP, VAT1, VCAN, VCL, VCP, VEGFA, VIM, VPS28, VPS37C, VPS4A, VPS4B, VTA1, VTN, WARS1, WDR1, WNT2, XYLT1, YBX1, YBX3, YWHAB, YWHAE, YWHAG, YWHAH, YWHAQ, YWHAZ, ZDHHC5, ZYX
Column: 13287_2025_4165_MOESM4_ESM.xlsx-ttest_sec-Gene; 13287_2025_4165_MOESM5_ESM.xlsx-EXO_TTEST-Gene

Genes (97): ADH5, ADRM1, AIMP1, AK2, AKAP12, ARCN1, ARPC1B, BAG3, CACYBP, CALR, CALU, CAND1, CAPG, CAPZA2, CDC42, CHMP5, CLTA, COPG1, CORO1B, CPPED1, CRIP1, CRK, CZIB, DAP, DCTN2, DLD, DLST, DNAJC8, DPP3, DPY30, DTD1, EHD1, EIF3A, EIF4G1, ENAH, ERH, FABP5, FH, FSTL3, GCSH, GGCT, HDLBP, HMGN2, HNRNPU, HSPE1, ILF3, ITGAV, JPT1, LIMA1, LMNB2, LRRFIP1, MANF, MAT2B, MDH2, MIF, MT1A, MT1E, MT1F, MT1X, MXRA7, MYDGF, NAP1L1, NUTF2, PAICS, PARK7, PCNP, PDIA3, PDIA6, PDLIM5, PPP1R12A, PPP1R14B, PSMA6, PSMB4, PYGB, RAN, RCN3, RPL10A, RPL12, RPL21, RPL3, RPS27, RPS28, SEPTIN9, SERF2, SFN, SNRPD3, SUB1, SUPT16H, TARS1, TKT, TUBB2A, TUBB3, TXNDC12, UBE2V2, WDR1, YBX1, YBX3
Column: 13287_2025_4165_MOESM4_ESM.xlsx-Proteins_with_altered_levels-Significant_p_0_05_and_Higher_FC_2_in_WT

Genes (42): AIMP1, AK2, AKAP12, ARCN1, CACYBP, CALR, CALU, CAPZA2, CZIB, DAP, DPP3, EIF3A, ERH, HMGN2, HNRNPU, HSPE1, JPT1, LIMA1, LMNB2, LRRFIP1, MANF, MDH2, MIF, MT1E, MT1F, MT1X, MYDGF, NAP1L1, NUTF2, PARK7, PDIA3, PDIA6, PDLIM5, PSMA6, RCN3, RPL12, RPS28, SEPTIN9, SFN, SUPT16H, TKT, TXNDC12
Column: 13287_2025_4165_MOESM4_ESM.xlsx-Proteins_with_altered_levels-Unnamed_1

Genes (36): ALDH7A1, C1QTNF5, CCN2, CDH11, CRLF1, CTSA, CTSS, FMOD, HAPLN3, HEXA, HLA-C, ISLR, LGMN, MFAP4, MFGE8, MMP12, NPC2, PAM, PCSK1, PEA15, PI16, PPT1, PRCP, PRELP, PSAP, PSG5, SERPINE1, SERPINE2, SIAE, SLC3A2, SPARC, TFPI2, TGFBI, TNFAIP6, TPP1, WNT2
Column: 13287_2025_4165_MOESM4_ESM.xlsx-Proteins_with_altered_levels-Significant_and_Higher_in_SMURF-KO

Genes (25): CCN2, CDH11, CRLF1, CTSA, CTSS, FMOD, HEXA, HLA-C, ISLR, LGMN, MFAP4, NPC2, PAM, PI16, PRCP, PRELP, PSAP, PSG5, SERPINE1, SERPINE2, SIAE, SPARC, TFPI2, TGFBI, TPP1
Column: 13287_2025_4165_MOESM4_ESM.xlsx-Proteins_with_altered_levels-Unnamed_9

Paper: PMC11806587
